Paper: PMC13502174
Gene lists read by software from the paper's tables and supplementary files (Rummagene). Names were converted to human gene symbols, whatever the organism studied; row order is not kept.

Column: jciinsight-11-201114-s208.pdf-1-WNT2
Genes (10): THBD, DLL4, PECAM1, FCN2, CLEC1B, CLEC4G, STAB2, FCN3, STAB1, LYVE1

Column: jciinsight-11-201114-s208.pdf-6-Human_Gene_Name
Genes (19): CCL2, ICAM1, CXCL1, LYVE1, STAT1, VCAM1, IL1B, PDGFB, NOS3, STAT3, GAPDH, CCL5, ITGB3, TNF, CXCL8, TGFB1, CXCL2, S100A9, IL10
